Paper: PMC11965526
Gene lists read by software from the paper's tables and supplementary files (Rummagene). Names were converted to human gene symbols, whatever the organism studied; row order is not kept.

Column: 41598_2025_95749_MOESM2_ESM.xlsx-Table_S4_FoldChanges-Unnamed_1
Genes (71): HUS1 RAD9A PPOX NCKAP1 SOS1 HRAS RPA2 ARPC5L ACTR2 ACTG1 MAPK3 CPOX KRAS NRAS CYTH2 ARPC2 MAP2K1 WASF1 TOPBP1 WASF3 MAP1LC3A MAP1LC3B2 RPA4 SOS2 FECH UROD ATRIP ARF1 MAP1LC3B BRAF RPA3 GRB2 WASF2 ALAS2 ARPC4 ARF6 RAF1 ACTR3 UROS CHEK1 TBK1 MAPK1 HMBS SQSTM1 MAP1LC3C ARAF CALCOCO2 ARPC1B RPA1 ALAS1 RAD17 EGFR ATR TAX1BP1 CYFIP1 CYTH4 BRK1 CYFIP2 OPTN ABI1 ARPC3 ACTB NBR1 RAD1 CYTH1 MAP2K2 EREG ALAD CYTH3 ARPC1A ARPC5
